Paper: PMC6339791
Source: Rummagene, which extracts columns of genes from supplementary tables. Genes are given as human symbols even where the study used another organism, and not in the table's order.

Column: aging-11-101747.nxml--Gene_symbol
Caption: wolf study [26]. The 20 most significantly up- and down-regulated genes are shown in **Tables 2**  The top 20 most significantly up-regulated DEGs with annotation in old group compared with young groupSERPING1BATF2RSAD2LOC105855951SMTNL1LOC100472013AXLNINJ1MX2LOC100464206IDO1CXCL10DDX58C1qbHERC5ISG15HBBLOC100463703BCL2L14LOC100463955
Genes (14): RIGI, ISG15, AXL, HBB, NINJ1, HERC5, CXCL10, SERPING1, SMTNL1, BATF2, MX2, RSAD2, BCL2L14, IDO1

Column: aging-11-101747-s003.xlsx-age_degs-Unnamed_1
Caption: old group, after adjusting for confounding factors such as sex and library (Figure 1A, **Supplementary Table 2**)
Genes (86): HSH2D, HBB, C4BPA, AGTRAP, C1QC, EAF1, TRG, C1QA, SLAMF8, RSAD2, IL1R1, LAP3, RIGI, SLC25A48, BATF2, PSMB9, EPSTI1, TTC34, PABPN1L, DMKN, IFIT5, JCHAIN, IRF7, HBM, PRDM16, DOCK7, DHX58, CXCL10, OAS3, PLAAT4, SMTNL1, C4BPB, CD163, ABCC3, IDO1, BCAR1, CXCR2, PKP2, PDGFRB, NINJ1, SLC4A11, FAM3B, GBP6, IL15, LGALS3BP, STAT2, BPI, PARP9, PTGS2, P2RY6, MX2, PRDX2, BST2, RASSF10, IL23A, ADORA2B, ACSM1, MOGAT1, OAS2, TAP1, STAT1, HERC5, TAP2, IL12RB1, RTP4, LMTK1, CCL13, TGFBR1, RAB20, ISG15, SERPING1, RGS1, AXL, PLXNA4, BCL2L14, EEF1A2, FOXS1, UBE2L6, DUSP23, MGAM, IFI44, RNF213, NEURL1, ZBP1, OAS1, COX6A2
